Paper: PMC8220416
Source: Rummagene, which extracts columns of genes from supplementary tables. Genes are given as human symbols even where the study used another organism, and not in the table's order.

Column: main.nxml--Gene_ID
Caption: their relevance to this study (pertinent comments based on literature survey were noted in **Table 3**)  The list of genes validated by qPCR. The fold change value (i.e. the ratio of gene regulations in FLT-Surgery and G-Surgery are Log2 transformed and presented in array values’ descending order). The genes enriching for the NFκB signal are underlinedArrayGAB3OSTM1FGFR1CHUKMAPK9GSK3BIRS1PDPK1TGFBR1BMP2PPP3R1RND3MYBPC1MYL3MYOZ2
Genes (15): BMP2, CHUK, FGFR1, GAB3, GSK3B, IRS1, MAPK9, MYBPC1, MYL3, MYOZ2, OSTM1, PDPK1, PPP3R1, RND3, TGFBR1

Column: mmc1.xlsx-Table_S1-Table_S1_The_list_of_primers_used_for_the_real_time_PCR_assay
Caption: Supplementary data 1
Genes (21): BMP2, CHUK, FGFR1, GAB3, GNAS, GSK3B, IRS1, MAPK9, MYBPC1, MYH2, MYL3, MYOM3, MYOZ2, OSTM1, P2RX3, PDPK1, PPP3R1, RND3, SHC1, TGFBR1, UBE2N

Column: mmc1.xlsx-Table_S2-Unnamed_1
Caption: Supplementary data 1
Genes (93): ACACB, AFF3, ANK2, ANXA7, AP1G2, AP2A2, APBB2, ARID4A, BMP7, CASZ1, CCN3, CCNA2, CDR2, CIAO1, CLDN19, CREB3L2, CREM, CTDSP2, DLG1, DMD, DNMT3B, DYRK1A, EIF2AK4, EIF2B5, FGF19, FOXK1, FOXO1, FZD7, GABPB2, GATAD2A, GDF7, GTF3A, HIP1, IFI16, KDM2A, KLF5, KMT2D, LOX, LPIN2, LY96, MED17, MED23, MEIS2, MLIP, MTERF1, MTF2, NCF1, NFYB, NOTCH2, NR4A2, NRAS, NRBF2, NUCLEOLIN, OTUD7B, PCGF2, PDE2A, PHF14, PHF8, PLK2, PPID, PPP1R12A, PPP1R8, PRKCQ, PRKG1, PSMD14, R3HDM1, RNF141, RUNX1T1, SMAD6, SOX18, SPIC, SSB, STAT6, STAU2, SYK, TBX2, TBX21, TCERG1, TCF20, TCF4, TFDP1, TLE1, TRAF2, TRIM16, UPK3B, USP3, VSIR, WWOX, ZBTB20, ZNF274, ZNF287, ZNF318, ZNF326

Column: mmc1.xlsx-Table_S2-Unnamed_2
Caption: Supplementary data 1
Genes (65): ABHD5, ACACB, ANK2, ANXA7, AP2A2, BBC3, BCL2A1, BDH2, CACNA1G, CAPN10, CCL1, CD226, CISD2, CNR1, DIABLO, DLG1, DMD, DMP1, EIF2AK4, ENPP1, F3, FANCC, FOXK1, FOXO1, FZD7, GZMK, HSPG2, IFNA4, LAMP2, LAT2, LOX, MBD5, MTCL2, MTHFD1, NCF1, NOTCH2, NPY1R, NR4A2, NRBF2, OTUD7B, PCGF2, PGLYRP2, PIK3C2B, PLIN1, PLK2, POLG, PPID, PRKCQ, PRKG1, RMC1, SELENOT, SESN3, STAT6, STX17, SYK, TBX21, TCF4, TMPRSS3, TRAF2, TRPC3, UBE2N, VIPR1, VMA12, WWOX, ZMAT3

Column: mmc1.xlsx-Table_S2-Unnamed_3
Caption: Supplementary data 1
Genes (66): ADAMTS4, ADRB3, ARHGEF5, ARID4A, BBC3, BCL2A1, BMP7, C1QTNF6, CACNA1G, CAMLG, CCNA2, CREB3L2, CREM, DHFR, DIABLO, DMD, DMTN, DNMT3B, DPYSL4, DYRK1A, F3, FANCC, FASTK, FCER2, FOXO1, GCNT1, GCNT2, GDF7, GLS, HAP1, HOMER1, HSPG2, IBSP, IFNA4, KLF5, KLHL10, KLK3, KMT2D, LAMA4, LIFR, NOTCH2, NPY1R, NR4A2, NRAS, NRP2, PCDH9, PCGF2, POLG, PRKCQ, PRKG1, RNH1, RSPH1, SLC19A2, SPIC, SRSF3, STAT6, STK17B, SYK, SYN1, TBX21, TCF4, TFDP1, TLK2, TRAF2, WWOX, ZNF318

Column: mmc1.xlsx-Table_S2-Unnamed_4
Caption: Supplementary data 1
Genes (147): ABL2, AHCTF1, ALS2, AMBRA1, ANGPTL4, AREL1, ARHGEF1, ARID3B, ARL6IP1, ATE1, BLOC1S2, BMP2, C1QTNF1, CACFD1, CAMK2N2, CAPRIN1, CAV3, CBX5, CCAR1, CDON, CHUK, CIITA, CIRBP, COL2A1, DCC, DECR1, DHCR24, DHPS, DIDO1, DNAJC3, DNMT3B, DPH7, E2F3, ECE1, EDNRA, EFNA1, EGLN2, FADD, FAF1, FES, FGD1, FGFR1, FGFR3, FGR, FIGNL1, FNIP1, FOXQ1, FZR1, GAS1, GNAO1, GNAS, GPR132, GRHL2, GSK3B, GSN, GSR, GZMH, GZMM, HERPUD1, HOMER1, ICAM2, IFT57, INVS, IRS1, ITGA4, ITGB1, ITGB4, JMJD1C, KCNJ11, KLF17, KMT2A, LMO2, LTBP1, MAPK9, MCM8, MDK, MEF2A, MIA, MRE11, MSH5, MTPN, MYB, MYLK, NAA35, NKX3-2, NOC4L, NRG4, NSD2, OGA, PADI4, PAK6, PCDHGC5, PDPK1, PDZD2, PLP1, PON2, PPP3R1, PPT1, PTEN, PTP4A2, PTPRF, PUM1, QKI, RAB28, RAD9A, RANBP9, RAPGEF2, RBPJ, RND3, RNF157, SCN3B, SERINC3, SERPINH1, SGCG, SGMS1, SHC1, SIX3, SMARCA1, SMARCC1, SMURF2, SOX5, SREBF1, STAMBP, STARD9, STIM1, STRAP, SULT2B1, TAB2, TBL1XR1, TCF12, TGFBR1, TIAL1, TLX1, TM7SF3, TNFRSF13B, TNIP2, TOMM20, TRAF7, TRAP1, TRPS1, UNC5A, VASH1, VDR, VHL, XPO1, ZBED6, ZIC1

Column: mmc1.xlsx-Table_S2-Unnamed_5
Caption: Supplementary data 1
Genes (115): ABL2, ACKR3, ANGPTL4, ARHGEF1, ASH2L, ATE1, ATP1B1, ATP8A1, BMP2, CAV3, CCAR1, CD248, CDK7, CEP43, CHST10, CHUK, CIITA, CLCN3, CLEC10A, COL2A1, DCC, DIDO1, DOCK10, DPCD, E2F3, EDNRA, EFNA1, ENPP1, EPB41L4B, FADD, FAF1, FES, FGD1, FGF18, FGFR1, FGFR3, FGR, FLNC, FOXQ1, FUT7, FZR1, GNAO1, GNAS, GPR132, GPR15, GRHL2, GSK3B, GSN, HDAC10, HLA-A, ICAM2, IL27RA, IRS1, ITGA4, ITGB1, ITGB4, KLF17, KMT2A, KRT19, KRT6B, LBX1, LMO7, MAPK9, MARK4, MDK, MIA, MYB, MYLK, NCK2, NDE1, NFIA, NSD2, P2RY2, PAK6, PDPK1, PENK, PIGR, PLP1, PON2, PRM3, PTEN, PTP4A2, PTPRF, QKI, RAB28, RAB5A, RAB5B, RABGEF1, RAD9A, RANBP9, RAP1GAP, RAPGEF2, RBP1, RND3, SERPINH1, SH2B3, SHC1, SIX3, SLC12A2, SLC12A6, SREBF1, STIM1, STYX, TAB2, TBL1XR1, TCAF1, TCF12, TGFBR1, TMPO, TRPS1, TTBK2, UNC5A, VASH1, VDR, VHL

Column: mmc1.xlsx-Table_S2-Unnamed_6
Caption: Supplementary data 1
Genes (68): ABL2, ALS2, ANGPTL4, ATE1, AURKC, BMP2, CACNA1H, CAMSAP1, CAPRIN1, CAV3, CEP43, CHUK, CPLANE1, DCC, DOCK10, EDNRA, EFNA1, FARP2, FES, FGD1, FGFR1, FGFR3, FGR, GDA, GNAO1, GNAS, GOLGA4, GPR15, GSK3B, GSN, IFT57, INPP5J, ITGA4, ITGB1, ITGB4, MAPK9, MARK4, MDK, MEF2A, MIA, MKS1, MYB, MYLK, NCK2, NDE1, NFIA, OPHN1, PAK6, PDPK1, PTEN, PTPRF, RAB5A, RABGEF1, RAI1, RANBP9, RAP1GAP, RAPGEF2, RFX4, SHC1, SREBF1, TGFBR1, TOGARAM1, TTBK2, UNC5A, USP8, VHL, XPO1, ZNF335

Column: mmc1.xlsx-Table_S2-Unnamed_7
Caption: Supplementary data 1
Genes (52): ABL2, AGT, ATE1, BMP2, CDON, DNAJC3, DUOX2, E2F3, EED, ESRRB, FGF18, FGFR1, FGFR3, GAS1, GNAS, GRHL2, GSK3B, GSN, HLA-A, IL27RA, INHBB, IRS1, ITGB1, KRT19, KRT6B, LLGL2, LMO2, MAPK9, MSI2, MYB, NDE1, PDPK1, POLR2H, PRKG2, PTEN, PTP4A2, PUM1, PURA, QKI, RAD9A, RAPGEF2, SLC12A2, STAMBP, STIM1, TBL1XR1, TIAL1, TRRAP, VDR, VHL, ZBED6, ZIC1, ZNF335

Column: mmc1.xlsx-Table_S2-Unnamed_8
Caption: Supplementary data 1
Genes (141): ABL2, ACKR3, ADH1C, AHCTF1, ANGPTL4, ARID3B, ATAD1, ATE1, ATP1B1, BLOC1S2, BMP2, CAPRIN1, CDON, CHUK, CIAO3, CLCN3, COL2A1, CPLX2, CSRP3, DBNDD1, DCC, DEPP1, DHPS, DISP1, DKC1, DMBX1, DNAJC3, DNMT3B, E2F3, ECE1, EDNRA, EED, EMC7, ESRRB, FABP3, FADD, FES, FGFR1, FGFR3, FLNC, FNIP1, FOXQ1, FZR1, GAS1, GCM1, GNAO1, GNAS, GSK3B, GSN, HLA-A, HSPB7, HTR2C, IFT57, IL27RA, INHBB, ITGA4, ITGB1, ITGB4, KCNJ11, KCP, KIF19, KMT2A, KRT19, KRT6B, LAMP2, LIG3, LMO2, LMO7, LTBP1, MAPK9, MDK, MEF2A, MIF4GD, MTERF3, MTR, MYB, NCK2, NFIA, NKX3-2, OGA, OPHN1, P2RX3, PADI4, PBRM1, PCDHGC5, PDPK1, PENK, PIGA, PINX1, PLP1, POGZ, PPM1B, PPP3R1, PPT1, PTEN, PTPRF, PURA, QKI, RAB5A, RABGEF1, RAD51C, RAD9A, RAE1, RAI1, RAPGEF2, RBM15, RBP1, RBPJ, RFX4, SCN3B, SERPINH1, SGCG, SGMS1, SH2B3, SHC1, SLC12A2, SLC25A37, SMARCC1, SMURF2, SOX5, SREBF1, STAMBP, STIM1, TAB2, TBL1XR1, TCF12, TGFBR1, TIAL1, TLX1, TNFRSF13B, TNXB, TRIM63, TRIP12, TRPS1, TRRAP, UBE2N, USP8, VDR, VHL, ZIC1, ZNF335

Column: mmc1.xlsx-Table_S2-Unnamed_9
Caption: Supplementary data 1
Genes (138): AHCTF1, ARID3B, ASH2L, ATP1B1, ATRAID, BDP1, BLOC1S2, BMP2, C1QTNF1, CAPRIN1, CAV3, CAVIN1, CBX5, CDK7, CDON, CHD2, CHUK, CIAO3, CIITA, COL2A1, CSRP3, DHPS, DMBX1, DNAJA4, DNMT3B, E2F3, EED, EFNA1, EIF4A2, ELF2, EPB41L4B, ESRRB, EXOSC9, FADD, FAF1, FAM220A, FGFR1, FGFR3, FGR, FNIP1, FOXQ1, GBP6, GCDH, GCM1, GNAS, GRHL2, GSK3B, GSN, HDAC10, HINFP, IGHMBP2, INHBB, INTS11, IRF2BPL, IRS1, JMJD1C, KCP, KLF17, KMT2A, LBH, LBX1, LMO2, LMO7, MAPK9, MBD1, MDK, MEF2A, MIF4GD, MRE11, MTERF3, MTPN, MYB, MYCBP, MYL3, MYOZ2, NCK2, NFIA, NFX1, NKX3-2, NPDC1, NSD2, NSD3, OGA, PAK6, PBRM1, PDPK1, PLP1, POLR1A, POLR2H, POLR3GL, PPP3R1, PTEN, PURA, QKI, RAD9A, RAE1, RAI1, RBM15, RBPJ, RFX4, RPRD1B, SGMS1, SH2B3, SHC1, SIX3, SMARCA1, SMARCC1, SMTNL1, SMURF2, SOX5, SP5, SREBF1, STRAP, STRN3, SUV39H2, TAB2, TAF3, TBL1XR1, TCF12, TGFBR1, THAP7, TIAL1, TLX1, TMPO, TNIP2, TRAF7, TRIM63, TRPS1, TRRAP, VASH1, VDR, VGLL2, VHL, XPO1, ZBED6, ZIC1, ZNF287, ZNF335

Column: mmc1.xlsx-Table_S2-Unnamed_10
Caption: Supplementary data 1
Genes (74): ABL2, ACKR3, ALS2, BMP2, CBX5, CCAR1, CDK7, CEP43, CHUK, CIAO3, DCC, DHCR24, E2F3, EFNA1, FADD, FBH1, FES, FGD1, FGF18, FGFR1, FGFR3, FGR, GSK3B, GSR, HERPUD1, HLA-A, HTRA3, IL27RA, INPP5J, IRS1, ITGB1, JMJD1C, KRT19, LAMP2, LIG3, MAPK9, MDK, MRE11, MSH5, MYB, NSD2, OSTM1, PBRM1, PCDHGC5, PDPK1, PENK, PI4K2A, PLP1, POLR1A, PPM1B, PTEN, PTP4A2, PTPRF, RAB5A, RABGEF1, RAD51C, RAD9A, RBP1, RBPJ, SHC1, SMARCC1, STAMBP, STRAP, SULT2B1, TGFBR1, TNFRSF13B, TNIP2, TRRAP, TTBK2, ULK3, USP8, VDR, VHL, XPO1

Column: mmc1.xlsx-Table_S3-Unnamed_1; mmc1.xlsx-Table_S3-Unnamed_17
Caption: Supplementary data 1
Genes (5): CHUK, FGFR1, FGFR3, IRS1, MAPK9

Column: mmc1.xlsx-Table_S3-Unnamed_2; mmc1.xlsx-Table_S3-Unnamed_24
Caption: Supplementary data 1
Genes (5): CDK7, LIG3, POLR2H, PRIM2, UBE2N

Column: mmc1.xlsx-Table_S3-Unnamed_3
Caption: Supplementary data 1
Genes (8): CHUK, FGFR1, FGFR3, GSN, IRS1, MAPK9, PPP3R1, TAB2

Column: mmc1.xlsx-Table_S3-Unnamed_4
Caption: Supplementary data 1
Genes (11): ARHGEF1, FGFR1, FGFR3, GNAO1, GNAS, IRS1, MYL3, MYLK, PDPK1, RND3, SHC1

Column: mmc1.xlsx-Table_S3-Unnamed_5
Caption: Supplementary data 1
Genes (9): CACNA1H, CHUK, FGFR1, FGFR3, HLA-A, HLA-DMB, HLA-DQA1, IRS1, PPP3R1

Column: mmc1.xlsx-Table_S3-Unnamed_6
Caption: Supplementary data 1
Genes (12): CHUK, FGFR1, FGFR3, HLA-A, HLA-DMB, HLA-DQA1, IRS1, PDPK1, PLEKHA3, PPP3R1, PTEN, SHC1

Column: mmc1.xlsx-Table_S3-Unnamed_7
Caption: Supplementary data 1
Genes (12): FADD, FGFR1, FGFR3, FGR, GNAO1, GNAS, IRS1, ITGA4, ITGB1, MAPK9, PAK6, RND3

Column: mmc1.xlsx-Table_S3-Unnamed_8
Caption: Supplementary data 1
Genes (10): CHUK, FGFR1, FGFR3, HLA-A, HLA-DMB, HLA-DQA1, IRS1, MAPK9, PDPK1, PPP3R1

Column: mmc1.xlsx-Table_S3-Unnamed_9
Caption: Supplementary data 1
Genes (7): CHUK, FGFR1, FGFR3, IRS1, MAPK9, PDPK1, SHC1

Column: mmc1.xlsx-Table_S3-Unnamed_10
Caption: Supplementary data 1
Genes (14): CHUK, CSNK1G1, FGFR1, FGFR3, GNAO1, GNAS, GSK3B, HLA-A, HLA-DMB, HLA-DQA1, IRS1, MEF2A, PPP3R1, XPO1

Column: mmc1.xlsx-Table_S3-Unnamed_11
Caption: Supplementary data 1
Genes (14): ARHGEF1, CDH15, FGFR1, FGFR3, GNAO1, GNAS, IRS1, ITGA4, ITGB1, MAPK9, MYL3, MYLK, PAK6, RND3

Column: mmc1.xlsx-Table_S3-Unnamed_12
Caption: Supplementary data 1
Genes (7): CACNA1H, FGFR1, FGFR3, IRS1, MAPK9, PDPK1, SHC1

Column: mmc1.xlsx-Table_S3-Unnamed_13
Caption: Supplementary data 1
Genes (7): ELF2, FGFR1, FGFR3, IRS1, ITGA4, ITGB1, MAPK9

Column: mmc1.xlsx-Table_S3-Unnamed_14
Caption: Supplementary data 1
Genes (9): CHUK, FGFR1, FGFR3, GNAS, GSK3B, HTR2C, IRS1, PPP3R1, RND3

Column: mmc1.xlsx-Table_S3-Unnamed_15
Caption: Supplementary data 1
Genes (15): FGFR1, FGFR3, GSK3B, GSN, IRS1, ITGA10, ITGA4, ITGB1, ITGB4, MYLK, NCK2, PAK6, PTEN, RND3, SHC1

Column: mmc1.xlsx-Table_S3-Unnamed_16
Caption: Supplementary data 1
Genes (5): CHUK, FGFR1, FGFR3, IRS1, PDPK1

Column: mmc1.xlsx-Table_S3-Unnamed_18
Caption: Supplementary data 1
Genes (16): BMP2, FGFR1, FGFR3, FLNC, GSK3B, IRS1, ITGB1, ITGB4, MAPK9, MYH2, MYL3, NCK2, PDPK1, PPM1J, PTEN, RND3

Column: mmc1.xlsx-Table_S3-Unnamed_19
Caption: Supplementary data 1
Genes (10): FGFR1, FGFR3, IRS1, ITGA10, ITGA4, ITGB1, ITGB4, MAPK9, NCK2, PAK6

Column: mmc1.xlsx-Table_S3-Unnamed_20
Caption: Supplementary data 1
Genes (9): EIF4A2, FGFR1, FGFR3, IRS1, ITGA4, ITGB1, PDPK1, PPM1J, SHC1

Column: mmc1.xlsx-Table_S3-Unnamed_21
Caption: Supplementary data 1
Genes (9): FGFR1, FGFR3, GNAO1, GNAS, IRS1, MAPK9, MYL3, PAK6, RND3

Column: mmc1.xlsx-Table_S3-Unnamed_22
Caption: Supplementary data 1
Genes (8): EFNA1, GNAO1, GNAS, ITGA4, ITGB1, NCK2, PAK6, SHC1

Column: mmc1.xlsx-Table_S3-Unnamed_23
Caption: Supplementary data 1
Genes (11): FGFR1, FGFR3, IRS1, ITGA4, ITGB1, MAPK9, MYL3, MYLK, NCK2, PAK6, SHC1

Column: mmc1.xlsx-Table_S3-Unnamed_25
Caption: Supplementary data 1
Genes (9): ARHGEF1, CDH15, GNAO1, GNAS, ITGA4, ITGB1, MYL3, PAK6, RND3
